Paper: PMC9534837 (part 2 of 2)
Gene lists read by software from the paper's tables and supplementary files (Rummagene). Names were converted to human gene symbols, whatever the organism studied; row order is not kept.

Column: 41421_2022_445_MOESM4_ESM.xlsx-up-gene
Caption: next compared DEGs between all the malignant and non-malignant EPCs (Fig. 2c; Supplementary Table **S3**)  Supplementary Table S3 DEGs (nEPC vs mEPC)
Genes (551): PPP1R15A, MTUS1, HLA-DPA1, RNF128, ZBTB7A, ADH1C, HLA-A, SLC17A4, AFF4, VPS13A, MMP1, CANX, DEFB1, ALDOB, GSTA2, FAM133B, ALB, ECM1, CYP3A5, ARHGEF40, MSMB, EGR1, ISG20, VSIG2, EPHX1, TM4SF4, MMP24OS, TSC22D1, PLLP, TMT1A, VTN, CES1, DUSP5, AKR7A3, CLDN18, ALDH3A2, CYSTM1, ANXA10, UBE2E3, AKAP9, KLF2, IFI6, C2CD4C, IRF1, SLC38A11, CAMK2N1, ONECUT1, KRT16, CD164, ANPEP, GSTK1, YPEL5, SLC12A2, VPS37B, SQSTM1, TCN2, NRARP, GJB1, HGD, SARAF, NR2F2, LDLR, PLPP2, VMP1, CFH, HSD17B4, CTSH, PIK3C2G, GSTA1, LGALS4, WSB1, CTSD, SMIM22, ABHD2, CYP2C18, MPC2, HPGD, SERPING1, HIGD2A, TESC, C12orf75, SLC16A4, CRYZ, AMN, CDC50B, SLC1A1, FHIT, DACH1, UGT2A3, CYB5A, F2RL1, TFF2, AKR1C1, CREB5, ACAA1, ADI1, CTTNBP2, SCP2, FBXL5, F3, CAPN12, ANKRD36C, CA9, BPIFB1, MUC5B, DDAH1, FOS, VIM, UBE2D3, ACADVL, CPD, JUN, EZR, BKGD, APIP, PPDPF, MUC1, XAF1, USH1C, SDC1, SULT1C2, CYP4F3, RSRP1, HLA-B, IGFALS, JCHAIN, CLK1, CD59, BTG2, ARF4, DNAJC22, ALDH2, B3GNT5, REC8, NFKBIA, CAPN2, CLU, CCPG1, LIMA1, F5, HLA-E, SERPINA4, MT-ND3, SMIM14, TNFAIP2, DUSP4, SH3YL1, TPM1, GABRB3, CXADR, ERRFI1, CCDC50, BEX5, PCK1, SLC25A25, SPP1, CCDC141, KLF9, SDCBP2, LAMA3, ALDH1A1, HERPUD1, CCL28, FXYD2, TFF1, ARL14, ACADM, SPINK4, GSN, SLC13A1, KCNK5, TRIM22, ZNF626, CXCL8, MOGAT1, TIPARP, FGG, TTR, MAP2K3, FAM3D, FGF19, HNF1B, MYRF, CFI, STARD10, SLC4A4, BORCS7, ADM, SOCS3, DUOX2, KLK11, DAZAP2, ADRA2A, RBM47, RAB11FIP1, SOD2, B3GNT7, SLC26A3, DHRS9, IYD, ECHDC2, ID2, ZBTB38, ONECUT2, VNN1, SERINC2, PLAUR, NFIC, RAP2B, ANXA4, BDH2, MYOM1, CCL20, SLC44A4, C3, NR4A1, GALE, TMED7, COX7C, PLIN2, TNFAIP3, ZFAND5, IL6ST, SLC9A1, TENT5A, ITGB1, CHST4, FRMD4B, SELENOK, MAP9, AREG, REG4, SLC15A1, GABRP, CAT, PHYH, CNDP2, MMP7, ALDH1A2, GOT1, UQCRQ, CRIP2, KCNJ16, TFF3, TST, DLGAP1, HLA-DRB1, LCN2, DEPDC1B, APCDD1, TUBB2A, DUOXA2, ZFP36, TRAK1, CEP57, HLA-DQA1, CYP4V2, ASGR2, ANKRD37, FOSB, HLA-DRA, CHP1, FA2H, FGFR2, FKBP2, CCNL1, CYP4F11, CLDN2, GEM, ETV1, AKR1C4, VAMP8, KCNJ15, MME, AQP1, IFI27, HS3ST1, ACAA2, BBX, PLAAT4, CMBL, NDRG2, BHLHE40, ZFP36L1, ERBIN, SERPINA5, SULT1C4, CA2, TTLL7, IER3, INAVA, C6orf141, SLC6A19, TTN, TUBB4B, RASEF, HNRNPH1, RALYL, MACF1, EFHD2, PLK3, PHLDA2, CAV2, SMIM31, RNASE1, TLE4, OCLN, MUC3A, GADD45A, AHCYL1, SDCBP, EPS8, C11orf96, GBP3, CXCL2, TC2N, TNFRSF14, PTGR1, RAB11FIP2, HLA-C, HIF1A, BMP2, ERN2, HLA-F, CTNNA1, IER2, ELF3, RHOB, VSIG1, CBR1, MLPH, LYPD6B, AKR1C2, SORBS2, CDKN1A, IFI44L, TMPRSS2, EPS8L3, FILIP1L, MBP, RAP1GAP, TMEM86B, NHERF1, BBOX1, SYT8, FAM107B, MGST1, PLK2, HHEX, ATP1B1, GPT, BHLHE41, ANXA13, NFIB, CHPT1, CSRNP1, MUCL3, TNNI2, CRP, RTN4, SCGB2A1, LAMP2, NFIA, JUNB, DEFB4A, MAGI1, TOB1, CA4, CAPN8, PFKFB3, GCC2, PJA2, UGT2B15, IQGAP2, HOMER2, ANXA5, LMO7, DCDC2, SHROOM3, WEE1, SLC67A1, BNIP3, ATP1A1, RPS27L, MUC5AC, PDZK1, SNRPN, PDK4, DUSP6, RIC3, AKR1B10, AGR2, KIF12, ERLN, BAAT, AKAP13, CLDN10, UBL3, ZC3H12A, ASPHD1, SGMS2, ZNF117, PTPRH, NUDT4, AHCYL2, SEMA6A, DPYD, SON, KLF4, ELOVL7, STXBP6, PIM3, HNMT, HHLA2, EPHA2, PAH, DDX5, SLC16A7, GOLIM4, LIPH, SELENOP, CAPN5, HLA-DRB5, RDH12, CD74, CPEB4, SLC14A1, NFKBIZ, GOLM1, SLC28A2, GDA, HBEGF, UBC, TSPO, CALD1, HLA-DPB1, BAG1, LMBRD1, RND1, ERICH5, LGALS2, GATM, RBPMS, GPX2, SUCLG2, NDUFC1, MIDN, FMO5, PIGR, BAZ2B, TRIB1, ABCC3, CORO2A, CFTR, SCGB3A1, JUND, SPOCK2, GCLM, MGST2, GLRX, TMSB4X, YPEL2, CST3, SGK1, RASSF6, NR0B2, CLCN3, AADAC, ACE2, SMIM24, GABARAPL1, NR2F1, EPB41L4A, B3GALT2, BIRC3, AMBP, RBP4, KLF6, PLD1, SFRP5, ATF3, TM4SF1, SAT1, KCNC4, TLE5, STOM, MCL1, TAX1BP1, CLINT1, FBLIM1, AGT, NOSTRIN, ARHGAP26, MAFF, SERPINA6, KLF5, GC, PTPRN2, GADD45B, TES, SLC3A1, ALKAL2, CIRBP, CRISP3, GRAMD1B, BCL10, B2M, NEDD9, RGS3, CCNG1, RHOU, KDM6B, PLXNB2, NPDC1, PNRC1, GJA1, VAMP2, MUC13, N4BP2L2, AOX1, SPATS2L, MT-CYB, ZFP36L2, SLPI, AGR3, ADAM28, GDF15, TMEM37, GLIS3, ANO1, HSD17B11, CALM1, TCIM, CXCL6, HLA-DQB1, ZG16B, CST1, ITM2B, AKR1C3, EEIG1, SPINK5, CCDC198, SPAG16, SMPD3, TMEM59, MUC6, LIMCH1, DUSP1, SRSF5, DDR1, FCGBP

Column: 41421_2022_445_MOESM6_ESM.xlsx-Benign_epithelial_TOP100_DEGs-Unnamed_1
Caption: well as innate or adaptive immune responses against chronic inflammation (Fig. 2d; Supplementary Table **S5**)  Supplementary Table S5 Overview of the top100 overexpressed genes in nEPC
Genes (54): MUC6, PAH, CLDN10, FXYD2, CST1, CES1, LGALS2, PIGR, TESC, SNRPN, FCGBP, AGR2, AMBP, TFF1, SQSTM1, SLC26A3, VTN, ANXA13, GC, TFF3, TENT5A, FGF19, SLC4A4, ANPEP, CA2, AGT, UGT2B15, TTN, KLF6, CYP3A5, PHLDA2, MMP7, TFF2, DUOXA2, DEFB1, SPINK4, WEE1, AKR1B10, ATF3, ANXA5, ONECUT2, TM4SF4, MUCL3, CLU, SPP1, EGR1, KLK11, ARL14, ANXA4, MUC5B, BIRC3, DUOX2, SCGB3A1, MUC5AC

Column: 41421_2022_445_MOESM6_ESM.xlsx-Benign_epithelial_TOP100_DEGs-Gastric_markers
Caption: well as innate or adaptive immune responses against chronic inflammation (Fig. 2d; Supplementary Table **S5**)  Supplementary Table S5 Overview of the top100 overexpressed genes in nEPC
Genes (15): TFF1, AKR1B10, CYP3A5, ARL14, MIDN, DUOX2, TFF2, MUCL3, IFI6, TESC, TENT5A, CA2, FCGBP, TMSB4X, AKR1C3

Column: 41421_2022_445_MOESM6_ESM.xlsx-Benign_epithelial_TOP100_DEGs-Unnamed_3
Caption: well as innate or adaptive immune responses against chronic inflammation (Fig. 2d; Supplementary Table **S5**)  Supplementary Table S5 Overview of the top100 overexpressed genes in nEPC
Genes (13): CYP3A5, TENT5A, PTGR1, AKR1C3, FCGBP, TESC, MUCL3, TMSB4X, AKR1B10, AGR2, TFF2, CA2, TFF1

Column: 41421_2022_445_MOESM6_ESM.xlsx-Benign_epithelial_TOP100_DEGs-Unnamed_4
Caption: well as innate or adaptive immune responses against chronic inflammation (Fig. 2d; Supplementary Table **S5**)  Supplementary Table S5 Overview of the top100 overexpressed genes in nEPC
Genes (13): DUSP1, GC, EGR1, JUNB, JUN, FOS, VTN, TTR, ATF3, ALDH1A1, BTG2, TM4SF4, CLU

Column: 41421_2022_445_MOESM6_ESM.xlsx-Benign_epithelial_TOP100_DEGs-Unnamed_5
Caption: well as innate or adaptive immune responses against chronic inflammation (Fig. 2d; Supplementary Table **S5**)  Supplementary Table S5 Overview of the top100 overexpressed genes in nEPC
Genes (9): FOSB, TMT1A, SLC4A4, GADD45B, FOS, PIGR, MUC6, JUN, EGR1

Column: 41421_2022_445_MOESM6_ESM.xlsx-Benign_epithelial_TOP100_DEGs-Unnamed_6
Caption: well as innate or adaptive immune responses against chronic inflammation (Fig. 2d; Supplementary Table **S5**)  Supplementary Table S5 Overview of the top100 overexpressed genes in nEPC
Genes (7): SLC4A4, EGR1, TFF2, CLU, CST3, MUC6, PIGR

Column: 41421_2022_445_MOESM6_ESM.xlsx-Benign_epithelial_TOP100_DEGs-Unnamed_7
Caption: well as innate or adaptive immune responses against chronic inflammation (Fig. 2d; Supplementary Table **S5**)  Supplementary Table S5 Overview of the top100 overexpressed genes in nEPC
Genes (9): AGR2, TFF2, SMIM24, TMT1A, ALB, AKR1B10, CA2, AKR1C3, ALDH1A1

Column: 41421_2022_445_MOESM6_ESM.xlsx-Benign_epithelial_TOP100_DEGs-Unnamed_8
Caption: well as innate or adaptive immune responses against chronic inflammation (Fig. 2d; Supplementary Table **S5**)  Supplementary Table S5 Overview of the top100 overexpressed genes in nEPC
Genes (13): TFF1, AKR1C3, AGR2, TESC, FCGBP, CA2, CYP3A5, MIDN, TMSB4X, TENT5A, MUCL3, PHLDA2, AKR1B10

Column: 41421_2022_445_MOESM6_ESM.xlsx-Benign_epithelial_TOP100_DEGs-Unnamed_9
Caption: well as innate or adaptive immune responses against chronic inflammation (Fig. 2d; Supplementary Table **S5**)  Supplementary Table S5 Overview of the top100 overexpressed genes in nEPC
Genes (9): CLU, ANXA5, AGR2, TFF2, FOS, EGR1, MUC6, CST3, PIGR

Column: 41421_2022_445_MOESM6_ESM.xlsx-Benign_epithelial_TOP100_DEGs-Enterocyte_markers
Caption: well as innate or adaptive immune responses against chronic inflammation (Fig. 2d; Supplementary Table **S5**)  Supplementary Table S5 Overview of the top100 overexpressed genes in nEPC
Genes (18): ANXA13, UGT2A3, ANPEP, CYB5A, CYP3A5, PTGR1, AKR7A3, ALDOB, ANXA4, PIGR, SLC4A4, SLC26A3, CA2, SMIM24, ALDH1A1, CD74, TM4SF4, AKR1B10

Column: 41421_2022_445_MOESM6_ESM.xlsx-Benign_epithelial_TOP100_DEGs-Unnamed_11
Caption: well as innate or adaptive immune responses against chronic inflammation (Fig. 2d; Supplementary Table **S5**)  Supplementary Table S5 Overview of the top100 overexpressed genes in nEPC
Genes (14): SLC4A4, SLC26A3, PIGR, GSTA2, SMIM24, GSTA1, CA2, CYB5A, ANXA4, AKR1C3, ALDH1A1, PTGR1, ANPEP, AKR1B10

Column: 41421_2022_445_MOESM6_ESM.xlsx-Benign_epithelial_TOP100_DEGs-Unnamed_12
Caption: well as innate or adaptive immune responses against chronic inflammation (Fig. 2d; Supplementary Table **S5**)  Supplementary Table S5 Overview of the top100 overexpressed genes in nEPC
Genes (14): DEFB1, GSTA2, TFF1, UGT2A3, SLC13A1, GSTA1, PIGR, ARL14, ALDOB, SMIM24, ANXA4, AGT, ANPEP, CYP3A5

Column: 41421_2022_445_MOESM6_ESM.xlsx-Benign_epithelial_TOP100_DEGs-Unnamed_13
Caption: well as innate or adaptive immune responses against chronic inflammation (Fig. 2d; Supplementary Table **S5**)  Supplementary Table S5 Overview of the top100 overexpressed genes in nEPC
Genes (8): TFF2, UGT2B15, ARL14, MUCL3, MUC5AC, MUC6, DUOX2, AGR2

Column: 41421_2022_445_MOESM6_ESM.xlsx-Benign_epithelial_TOP100_DEGs-Unnamed_14
Caption: well as innate or adaptive immune responses against chronic inflammation (Fig. 2d; Supplementary Table **S5**)  Supplementary Table S5 Overview of the top100 overexpressed genes in nEPC
Genes (5): EGR1, TFF3, SPINK4, FCGBP, AGR2

Column: 41421_2022_445_MOESM6_ESM.xlsx-Benign_epithelial_TOP100_DEGs-Unnamed_16
Caption: well as innate or adaptive immune responses against chronic inflammation (Fig. 2d; Supplementary Table **S5**)  Supplementary Table S5 Overview of the top100 overexpressed genes in nEPC
Genes (11): ANPEP, SLC26A3, SMIM24, ALDOB, CD74, GADD45B, TM4SF4, KLF6, ARL14, TENT5A, CYP3A5

Column: 41421_2022_445_MOESM6_ESM.xlsx-Benign_epithelial_TOP100_DEGs-Adaptive_or_innate_Inflammatory_response_markers
Caption: well as innate or adaptive immune responses against chronic inflammation (Fig. 2d; Supplementary Table **S5**)  Supplementary Table S5 Overview of the top100 overexpressed genes in nEPC
Genes (18): NFKBIA, CRISP3, ANPEP, SERPING1, TMT1A, MUC5B, MUC6, CST3, MUC5AC, CLU, TTR, VTN, PIGR, DEFB1, FOS, BIRC3, JUN, MGST1

Column: 41421_2022_445_MOESM6_ESM.xlsx-Benign_epithelial_TOP100_DEGs-Unnamed_18
Caption: well as innate or adaptive immune responses against chronic inflammation (Fig. 2d; Supplementary Table **S5**)  Supplementary Table S5 Overview of the top100 overexpressed genes in nEPC
Genes (23): CLU, AGT, DEFB1, JCHAIN, DUOX2, MUC6, CXCL2, ISG20, IFI6, EGR1, TMSB4X, CST3, MUC5AC, SPP1, DUOXA2, BIRC3, FOS, ECM1, MUC5B, CRISP3, CD74, NFKBIA, SERPING1

Column: 41421_2022_445_MOESM6_ESM.xlsx-Benign_epithelial_TOP100_DEGs-Unnamed_19
Caption: well as innate or adaptive immune responses against chronic inflammation (Fig. 2d; Supplementary Table **S5**)  Supplementary Table S5 Overview of the top100 overexpressed genes in nEPC
Genes (11): BIRC3, KLF6, FOS, NFKBIA, JUN, EGR1, JUNB, CXCL2, ATF3, DUSP1, ZFP36

Column: 41421_2022_445_MOESM6_ESM.xlsx-Benign_epithelial_TOP100_DEGs-Unnamed_20
Caption: well as innate or adaptive immune responses against chronic inflammation (Fig. 2d; Supplementary Table **S5**)  Supplementary Table S5 Overview of the top100 overexpressed genes in nEPC
Genes (19): DUSP1, FOS, ZFP36, ECM1, MUC6, PIGR, MUC5B, CD74, BIRC3, CA2, TESC, SERPING1, JUN, AMBP, NFKBIA, VTN, CLU, MUC5AC, TCIM

Column: 41421_2022_445_MOESM14_ESM.xlsx-ECM-remodeling_fibroblasts-gene
Caption: were further assessed to explore the diverse phenotypes of fibroblasts (Fig. 7c–g; Supplementary Table **S13**)  Supplementary Table S13 Fibroblast subtypes Top50 DEGs
Genes (50): COL5A2, ASPN, COL3A1, COL10A1, CTSK, NBL1, LMCD1, GREM1, INHBA, ACTB, SFRP4, IL32, IGFBP3, FAP, FN1, SULF1, HTRA1, ANTXR1, MFAP2, CD99, ADAM12, EPYC, SDC1, COL12A1, PRSS23, CTHRC1, LUM, MMP11, THBS2, NUAK1, GJB2, PRRX1, POSTN, COL11A1, TPM1, COL1A2, GAS1, COL8A1, MMP2, SUGCT, CCN2, COMP, C1QTNF3, SFRP2, MFAP5, RPS26, CD55, AEBP1, SPHK1, ARL4C

Column: 41421_2022_445_MOESM14_ESM.xlsx-Immunity-regulating_fibroblasts-gene
Caption: were further assessed to explore the diverse phenotypes of fibroblasts (Fig. 7c–g; Supplementary Table **S13**)  Supplementary Table S13 Fibroblast subtypes Top50 DEGs
Genes (773): RIN2, PDLIM3, ITGA1, UQCRQ, SEC62, THBS4, KRT19, COL14A1, IGFBP3, ACTN1, YIF1A, CRLF1, NID1, VGLL4, TRIO, IER3, SERPINF1, CTSF, ACTG2, IFIT2, TIAM1, SNED1, PTPRS, DDX5, SSR2, GDI2, PAMR1, GAPDH, SPRY1, RPS2, CHPF, CILP, CLDN1, ADAMTS12, PXDN, TSPO, EBF1, SLIT2, LTBP4, EIF1B, ARF4, COL11A1, EGFR, NREP, CFH, C7, TMEM176B, LARP6, CFL1, BASP1, MICOS10, CCL2, CST1, SLC38A5, MEST, EHBP1, TCIM, S100A6, CH25H, BTG2, IL34, PAWR, FLNA, PDK4, CD81, RPLP1, WNT2, CALU, ID3, EMP1, RFLNB, ALDOA, CPED1, PCDH7, MYC, FGF7, ARID5B, GAS1, RAB31, GEM, TRPA1, LEPR, TMEM167A, SSR4, H2AZ1, GSTM3, CHL1, CAP1, S100A11, JUN, CRISPLD2, LMCD1, IQGAP2, PI16, CDKN1A, RAB2A, NTM, FOXF1, ALDH2, CDC42EP4, PLTP, ENAH, PTCH1, MYADM, DCLK1, PLIN3, ADM, COL5A1, MAT2A, CCDC3, SYTL2, SFRP1, RBM39, PPFIBP1, IGSF10, SEMA3B, SVEP1, FGFBP2, FILIP1L, IL7R, BAX, COL1A2, P4HB, MYLK, ADAMTS8, PIM3, FGFR1, AP2S1, AMD1, NNMT, FLRT2, LHFPL6, METTL26, MMP14, RDH10, SCRG1, LUM, MT1A, GSTM5, NUAK1, NCOA7, ACTR3, NFIA, TMED3, DSTN, INMT, SPRY2, ARHGAP15, EVL, CBX6, DERL3, TFPI2, CLEC14A, ECRG4, S1PR3, PRDX4, ARC, CD55, DSG2, LPP, RUNX2, GSTO1, SLC12A8, PTGER4, WLS, RPL18A, FRMD4A, COL4A2, FMO2, ADIRF, PTK7, INTS6, CHD1, GADD45G, OGN, PID1, CDKN1C, RPL36, NBL1, C1R, APLP2, PALLD, EDNRB, ARPC2, TMT1A, DUSP1, REL, GDF15, NFKBIA, PIK3R1, FAM89B, ABCA10, ISOC2, PIM1, PPIC, NUPR1, FN1, CAPZB, LGI4, SERTAD1, RPS27L, LRRC15, TSC22D4, PNRC1, SELENOP, C12orf75, SGIP1, MAP1B, PSAP, CDH19, FRZB, LOXL1, KRT18, BCAT1, ZFAND5, RND3, PLSCR4, CEBPB, DDIT3, MYDGF, CISD1, NR4A1, MGLL, ATP5MC2, C19orf53, P3H4, SMOC2, ENC1, COXFA4, SF1, CNTN1, INHBA, CALR, QSOX1, STOM, PLEKHA4, FBXO32, RPS10, BDKRB2, OSTC, DUSP5, INSIG1, ABCA8, SLIT3, SPOCK1, NDUFB2, CD34, RASD1, ARPC1B, C1QTNF1, TUBA1B, GAS7, PPP1R15B, SPARC, STEAP1, LAMC1, TPI1, TDO2, ABCA6, PDLIM5, ACTB, TMED9, GALNT1, PCDH9, CST3, BRI3, PLP1, SOCS2, PDLIM7, TMSB4X, MT-CO2, VEGFA, PPP1R10, COPZ2, MMP11, FGF2, IER5, CUTA, GPX1, CCL11, HIC1, PMP22, PLAT, DPYSL3, TCF4, TSPAN8, PROS1, AHI1, FBLN1, SERF2, SCPEP1, SH3PXD2A, CXCL12, MIF, ALKBH7, CD74, AP2M1, PRELID1, CES1, SEPTIN11, COL4A1, KIF26B, ANTXR1, HDLBP, SFRP2, IL6ST, TNFRSF12A, RASSF2, PEBP1, HOPX, ITGBL1, PRRX1, LSP1, FAM133B, RABAC1, LAMP5, HES4, CERCAM, YBX3, LMO7, EFEMP2, RGCC, KRT8, LIF, OST4, PGK1, EPSTI1, TACC1, FKBP10, FXYD1, FGL2, IGF1, A2M, PSIP1, MIDN, NRG1, NFE2L2, MSMO1, C1orf122, SOD2, COL28A1, TENT5A, BMP1, OAF, C1QTNF3, UQCR11, SON, ZNF331, TM4SF1, MT-ND2, GREM1, IL32, ETS2, MIDEAS, ANK3, COCH, SUGCT, NT5DC2, ITIH5, HSPB6, FHL1, SEC61G, KCTD12, COXFA4L2, RHOC, NOTCH3, CTNNAL1, RPS4Y1, UBC, COL8A1, P4HA1, TRAPPC1, STARD13, CYBRD1, ZNHIT1, AMOTL2, EIF4E2, LGALS1, RAMP2, COL18A1, HGF, RAI14, MSRB3, BRD2, IGFBP7, TIPARP, AEBP1, VCAN, TMED2, PLPP3, EMILIN1, PLAAT4, TMEM45A, PTX3, ATOX1, TGM2, ZFP36L1, FKBP11, GSN, APOD, RCAN1, COL10A1, ITGB8, CFD, IDI1, ARRDC3, C1S, FCGRT, SCN7A, RPS19, CAB39L, CDK2AP1, VAMP2, SREBF2, RPS5, COLEC11, UNC5B, ARID5A, SSBP2, SERPINH1, KIAA1217, CREB3L2, TGFB1, AHR, KLF10, GPX8, LPAR1, SH3BGRL3, LOXL2, VGLL3, VASN, NDRG1, RPL41, PLA2G2A, HTRA3, IFI6, LXN, PNRC2, DPT, CD302, TGFBI, RTRAF, ADCY3, NXN, VWA1, TGFBR3, ISG15, SSR3, NEDD8, PKM, CCN2, TTC3, HLA-DPB1, CREB5, SLC6A6, SPHK1, SOX9, PLAAT3, YME1L1, ITGB4, LOX, DYNLT1, CRABP2, PRELP, GADD45A, HLA-E, SMYD3, RCN1, TAGLN, MICAL2, MMP2, CTSS, F3, RRAD, FOXP1, PDLIM4, ZFP36, SH3D19, ANAPC11, CORIN, PLPP4, SRSF7, MXRA5, ALDH1A1, ARPC3, ABCA9, S100A13, ADAM12, RPL10, SGCE, MYL6, C1QTNF6, HTRA1, NOP10, FXYD5, P3H1, EFEMP1, BIRC3, NFIL3, HAS2, CRIP2, IGFBP6, LRRN4CL, THY1, TXNIP, ABLIM1, LIMA1, DHRS3, ENTPD2, TGFB1I1, TPM2, RPL12, EPB41L2, EIF5, NOVA1, CTSB, MDFI, BIN1, WFDC1, MXRA8, ACTG1, MTUS1, COL6A3, ARPC5, CCL19, CTSL, ATP6V0B, RCN3, EBF2, STAT3, CXCL1, HILPDA, PRDX5, DDX21, CSF1, QKI, NINJ1, SLC16A3, LONRF1, PDGFRL, CXCL2, CBX3, FTH1, PLEKHH2, RPLP0, MT-ND1, NR2F1, RPL28, ASPN, RHOB, HCFC1R1, EPYC, C5orf46, EGR2, PDLIM2, TUBA1C, SQSTM1, TRIOBP, RPS3A, BGN, COL1A1, NDUFA11, LDHA, NRXN1, POMP, C16orf89, ANGPTL7, TGFBR2, SPATS2L, COX7A2L, PLXDC2, CD99, TSLP, ECE1, NAMPT, PGAM1, SAMHD1, LITAF, PTGDS, GJB2, MGP, IGFL2, CDC42EP2, DUSP6, CHRDL1, IGFBP4, SECISBP2L, KDM6B, CTHRC1, SULF1, JCHAIN, IGF2, FAP, NR2F2, NME1, PDGFRA, DST, MMP7, CALD1, COL3A1, TENM2, NR4A3, BARX1, LGALS3, ITGB1, RUNX1, UGCG, NEXN, RPL39, SEZ6L2, IFI27, RPL36A, KDELR2, TMSB10, ITGA11, TPM1, F10, SLC2A3, ANXA1, LBH, ANK2, SCARF2, UACA, SCG5, MYL12A, RPS14, SPTBN1, ADH1B, ENO1, MBP, JUND, RPL8, GADD45B, TXNDC17, HSP90AB1, FHL2, ATP5F1E, COL12A1, MMP19, GUK1, ELOB, ACKR3, PPP1R14B, NGFR, CD151, SOX8, NFIC, ITGB5, GPRC5A, IDH2, CCN1, BBLN, PNISR, RPSA, UQCRH, VKORC1, TSC22D2, TIMP1, NR3C1, NDUFS5, RAB13, CDH11, CEMIP, RPS26, PDGFC, ARL4C, AKR1C1, PRSS23, OSR2, ADAMTS2, TMEM208, FNDC1, RORB, USP53, NDUFC2, ANKRD12, RBMS3, UAP1, CEBPD, ABI3BP, NEGR1, HMGCS1, CHCHD10, LRRC32, TUBB, S100B, PPIB, PODN, DEPP1, ALDH1B1, NICOL1, TNXB, AREG, COL16A1, CTSK, PLAC9, MATN3, TMOD2, MEDAG, CAPN6, SOX4, MYH9, THBS2, GOLM1, EIF4EBP1, YWHAH, GGT5, CTSZ, COL15A1, BTG1, FIBIN, MFAP2, CREB3L1, SRSF5, COL5A2, EPHX1, DCN, IL6, CCNL1, THSD4, IRF1, SDC1, PXDC1, PFN1, TPM4, PER1, PLOD2, ITM2B, EMP2, SDC4, SULF2, TNFAIP2, ADD3, POSTN, PRKCA, JUNB, CNN2, NDUFB11, JPT1, MCL1, FBLN2, MFAP4, ZBTB21, TRIB1, KDELR3, GLUL, ACTA2, CLEC11A, TNC, SPON2, PYCR1, CKAP4, TIMP2, CELF2, VIT, SOCS3, AHNAK, CLU, CNN1, BHLHE40, NFIB, PTGS2, COMP, MIA, IFI16, ARHGAP10, SASH1, AGT, GPR155, COL21A1, CYGB, MYL9, ZBTB20

Column: 41421_2022_445_MOESM14_ESM.xlsx-Tumor-promoting_fibroblasts-gene
Caption: were further assessed to explore the diverse phenotypes of fibroblasts (Fig. 7c–g; Supplementary Table **S13**)  Supplementary Table S13 Fibroblast subtypes Top50 DEGs
Genes (49): IGFBP2, LOX, PRG4, PCSK1N, CRABP2, CALB2, S100A10, HMGN2, STMN1, BIRC5, UBE2C, SLC12A8, CKAP4, IGFL2, HP, IGFBP5, TOP2A, FNDC1, COL16A1, IFI27, MKI67, COXFA4L2, TUBA1C, TGFBI, GJB2, NME1, COL3A1, TM4SF1, CKS2, TIMP1, CFI, TNC, TK1, ACTA2, TYMS, PTTG1, CENPW, TFPI2, RPL22L1, SLPI, TAGLN, SMC4, TUBB, FKBP11, CCNB1, COL1A2, CENPF, H4C3, PCLAF

Column: 41421_2022_445_MOESM14_ESM.xlsx-Senescense-like_fibroblasts-gene
Caption: were further assessed to explore the diverse phenotypes of fibroblasts (Fig. 7c–g; Supplementary Table **S13**)  Supplementary Table S13 Fibroblast subtypes Top50 DEGs
Genes (50): COXFA4L2, TIMP1, UACA, ANO1, HHIP, CXCL14, CCDC102B, PAG1, IGF2, SPRY1, RAMP3, APOE, HES1, RGS5, RBP1, CST1, CADM1, CCND1, PDGFD, CAVIN2, LRRC32, PPP1R14A, FABP5, ARHGDIB, TMEM204, NPR3, PMAIP1, CDKN1A, GUCY1A2, WNT5A, TGM2, COLEC11, ITGA2, CCDC3, GMFG, CD24, SPP1, ID3, PCDH18, COL18A1, IGFBP7, HOPX, PDGFRB, RPS7, PAPPA, CHCHD10, ENG, ITGA1, TYROBP, ID1

Column: 41421_2022_445_MOESM10_ESM.xlsx-Macro01-APOC1-gene
Caption: cells (cDCs; FCER1A+), and plasmacytoid dendritic cells (pDCs; LILRA4+) (Fig. 4a, b; Supplementary Table **S9**)  Supplementary Table S9 Macrophage and DC clusters Top50 DEGs
Genes (49): IFI27, IL4I1, ATOX1, OTOA, CSTB, CREG1, ATP6V1F, IFIT3, CCL18, PLD3, TIMP1, APOA2, MMP9, ADM, S100A11, FABP5, IFI6, CTSD, CTSB, PSAP, ACP5, GCHFR, ISG15, LY6E, PLA2G7, CD68, ASAH1, FTL, ZFAND2A, BRI3, LGALS3, IFIT1, GLUL, GPNMB, DNAJB4, CYP27A1, CTSL, ADAMDEC1, CD63, BAG3, NUPR1, APOC1, HSPA6, CCL2, PLIN2, HSPB1, APOE, SDS, LGMN

Column: 41421_2022_445_MOESM10_ESM.xlsx-Macro02-S100A8-gene
Caption: cells (cDCs; FCER1A+), and plasmacytoid dendritic cells (pDCs; LILRA4+) (Fig. 4a, b; Supplementary Table **S9**)  Supplementary Table S9 Macrophage and DC clusters Top50 DEGs
Genes (57): ATP2B1, VCAN, NFKBIA, SELENOK, CD55, EMP1, EREG, C5AR1, ACSL1, APLP2, IL1RN, AREG, S100A9, FPR1, TKT, NAMPT, DUSP6, ZNF331, KDM6B, TNFRSF1B, PPP1R15A, PTX3, CD300E, SERPINA1, FLNA, NLRP3, THBS1, PABPC1, EZR, S100A4, CLEC12A, TNFAIP3, ZC3H12A, MSN, LYZ, SRGN, IL1B, CFP, VPS37B, CD44, CSTA, CXCL2, CXCL8, CSF3R, SOD2, NFKBIZ, APOBEC3A, FCN1, PTGS2, G0S2, RPS13, S100A8, S100A12, MT2A, CTSS, PLAUR, PPIF

Column: 41421_2022_445_MOESM10_ESM.xlsx-Macro03-FCGBP-gene
Caption: cells (cDCs; FCER1A+), and plasmacytoid dendritic cells (pDCs; LILRA4+) (Fig. 4a, b; Supplementary Table **S9**)  Supplementary Table S9 Macrophage and DC clusters Top50 DEGs
Genes (50): YWHAH, REG1A, OLFML3, HLA-DRB1, MT-CYB, LPAR6, RGS16, USP53, OGFRL1, PLD4, CLDN1, ALOX5AP, CH25H, CX3CR1, CCL4L2, ADAP2, SPRED1, HAMP, SORL1, ZFHX3, FSCN1, HERPUD1, MEF2A, LTC4S, APOE, GPR34, HTRA1, EPB41L2, CCL3L3, CD81, DOCK4, CCL4, FCGBP, RGS1, CD14, MEF2C, TGFBR1, HPGDS, BIN1, TMIGD3, C3, CYFIP1, ITM2B, RGS10, TREM2, A2M, SLCO2B1, PLXDC2, BHLHE41, CCND1

Column: 41421_2022_445_MOESM10_ESM.xlsx-Macro04-CXCL3-gene
Caption: cells (cDCs; FCER1A+), and plasmacytoid dendritic cells (pDCs; LILRA4+) (Fig. 4a, b; Supplementary Table **S9**)  Supplementary Table S9 Macrophage and DC clusters Top50 DEGs
Genes (50): RETN, EGR1, NAMPT, TAGLN, PPP1R15A, CXCL3, PLIN2, GLUL, IL1B, FOSB, TNF, COL3A1, CCL3, TREM1, TNFAIP3, SPP1, CCL20, H3-3B, COXFA4L3, IER3, KLF6, PLAUR, COL1A1, SLC16A10, PTGS2, COL1A2, DUSP1, CXCL1, CCL4, NR4A2, CD83, CTSB, ATF3, RHOB, HLA-DQA2, RPS26, NUPR1, CXCL8, SOD2, PNRC1, LUM, KLF4, ERRFI1, FN1, ICAM1, SPARC, CXCL2, NFKBIA, CCL4L2, KLF2

Column: 41421_2022_445_MOESM10_ESM.xlsx-Macro05-MKI67-gene
Caption: cells (cDCs; FCER1A+), and plasmacytoid dendritic cells (pDCs; LILRA4+) (Fig. 4a, b; Supplementary Table **S9**)  Supplementary Table S9 Macrophage and DC clusters Top50 DEGs
Genes (50): FCGBP, PARP1, TOP2A, ASPM, TMPO, H2AX, HMMR, NUSAP1, PCNA, CDC20, HMGN2, DUT, H2AZ1, TYMS, HMGB1, NASP, CENPF, S100B, TK1, H4C3, IDH2, CKS1B, CDK1, SMC2, RRM2, UBE2C, PTTG1, RANBP1, CDKN3, MKI67, SMC4, RAN, TUBA1B, H2AZ2, ANP32B, PRC1, KPNA2, MCM7, TUBA1C, BIRC5, DEK, TUBB, MZT2B, HMGB2, STMN1, NUCKS1, CCNB1, TPX2, PCLAF, CENPM

Column: 41421_2022_445_MOESM10_ESM.xlsx-Macro06-SEPP1-gene
Caption: cells (cDCs; FCER1A+), and plasmacytoid dendritic cells (pDCs; LILRA4+) (Fig. 4a, b; Supplementary Table **S9**)  Supplementary Table S9 Macrophage and DC clusters Top50 DEGs
Genes (49): CFD, CETP, VCAM1, PDK4, MS4A4A, FUCA1, GYPC, MS4A6A, LYVE1, MAF, IGF1, RNASE1, SELENOP, STAB1, LILRB5, CTSC, MAN1A1, MRC1, NRP1, CD209, CD5L, CCL8, FCGRT, IFI27, VSIG4, C2, EGFL7, CSF1R, MARCO, CD163, PLTP, C1QA, C1QC, BLVRB, C1QB, SLCO2B1, CXCL12, SIGLEC1, SLC40A1, TSPAN4, FOLR2, RGL1, DAB2, WWP1, FABP4, GAS6, TTN, MS4A7, SDC3

Column: 41421_2022_445_MOESM10_ESM.xlsx-cDC-FCER1A-gene
Caption: cells (cDCs; FCER1A+), and plasmacytoid dendritic cells (pDCs; LILRA4+) (Fig. 4a, b; Supplementary Table **S9**)  Supplementary Table S9 Macrophage and DC clusters Top50 DEGs
Genes (50): RPS18, LGALS2, RPL7A, CD1A, RPS3, RPL18A, HLA-DRA, RPS19, ADAM19, RPL37A, LTB, NDRG2, RPS23, HLA-DQA1, RPS11, RPL27A, HLA-DRB1, RPL6, RPS29, RPS6, RPS2, CLEC10A, CST7, HLA-DQB2, HLA-DPB1, RPL37, EEF1B2, RPL5, CD1E, SLC38A1, HLA-DQB1, HLA-DPA1, CD1C, CD1B, RPS27, CD74, FCER1A, JAML, RPS3A, RPS24, HLA-DOB, PPA1, RPS14, ASB2, CD207, RPL19, RPS7, PPP1R14A, RPL32, RPL11

Column: 41421_2022_445_MOESM10_ESM.xlsx-pDC-LILRA4-gene
Caption: cells (cDCs; FCER1A+), and plasmacytoid dendritic cells (pDCs; LILRA4+) (Fig. 4a, b; Supplementary Table **S9**)  Supplementary Table S9 Macrophage and DC clusters Top50 DEGs
Genes (44): VASH2, COBLL1, CYP46A1, LILRA4, LRRC26, SLC12A3, PTCRA, CRYM, EPHB1, DERL3, TCL1A, SPIB, SLA2, SHD, PHEX, CLEC4C, SMPD3, TSPAN13, MAP1A, CXCR3, SMIM5, ZFAT, DRD4, RHEX, IL3RA, SCAMP5, TMIGD2, PACSIN1, LCNL1, VIPR2, CLIC3, DNASE1L3, NIBAN3, PTPRS, CIB2, SCT, DACH1, CUX2, KRT5, GZMB, LAMP5, MZB1, PLXNA4, SLC35F3
